Paper: PMC11826580
Source: Rummagene, which extracts columns of genes from supplementary tables. Genes are given as human symbols even where the study used another organism, and not in the table's order.

Column: abo-85-02-0144.nxml-Table_3-Parameter
Genes (5): ACD UMOD ARC PPRC1 ITPR1
